Paper: PMC7362588
Source: Rummagene, which extracts columns of genes from supplementary tables. Genes are given as human symbols even where the study used another organism, and not in the table's order.

Column: v1.xml-TABLE_1-Antibodies
Genes (6): CXCR2 CCR7 CXCR4 CCR2 SELL CX3CR1
